Paper: PMC11531656
Source: Rummagene, which extracts columns of genes from supplementary tables. Genes are given as human symbols even where the study used another organism, and not in the table's order.

Column: MCO2-5-e783-s002.xlsx-Sheet1-Unnamed_6
Genes (335): A2M, ABCA5, ABCC4, ACP3, ACSM2A, ACSM2B, ACTA2, ADAMTS16, ADAMTS17, ADAMTS19, ADAMTSL1, ADAMTSL3, ADGRF5, ADIRF, AGXT2, AIF1, AKAP12, ALAS1, ALDH1A2, ALDOB, ANGPT1, APBB2, AQP2, ARHGAP10, ARHGAP18, ARHGAP26, ARL15, ASAP1, ASS1, ATF3, ATP10A, ATP1A1, ATP6V0A4, ATP6V0D2, ATP6V1C2, ATP6V1G3, B4GALNT3, BICD1, BMPR1B, BTG2, CA12, CA8, CACNA1C, CACNA1D, CACNA2D3, CACNB2, CACNB4, CADM1, CADPS2, CALB1, CALCR, CALD1, CASR, CCL2, CCL3, CCL3L1, CCL4, CCL4L2, CCN2, CD74, CELF2, CFH, CLDN1, CLDN16, CLDN4, CLIC5, CLNK, CLSTN2, CLU, CNNM2, CNTNAP5, COBLL1, CPEB4, CRYAB, CST3, CTSS, CTTNBP2, CUBN, CXCL14, CXCL2, CXCL8, CXCR4, CYP3A5, DACH1, DCC, DCN, DGKI, DMD, DNAJB1, DPP6, DPY19L2, EBF1, EGF, EGFL7, EGR1, EIF4A3, ELF3, ELMO1, EMCN, ENOX1, EPAS1, EPS8, ERBB4, EYA4, FBXL7, FGF1, FGF13, FLT1, FMN1, FMN2, FOS, FRMD4A, FTCD, FXYD4, GADD45B, GALNT17, GATA3, GDF15, GLIS3, GP2, GPC5, GPX3, GRID2, GRIP1, HES1, HIP1, HLA-DPA1, HLA-DPB1, HLA-DQA1, HLA-DQB1, HLA-DRA, HLA-DRB1, HPSE2, HS6ST2, HS6ST3, HSD11B2, HSPA1A, HSPB1, ICA1, IER2, IFI27, IGFBP5, IL18, IL1B, IL1RAPL2, IL32, IQCJ-SCHIP1, IRF1, ITGA6, ITGB8, JUN, KALRN, KANK1, KCNAB1, KCNMA1, KCNT2, KIRREL3, KITLG, KLF6, KLHL13, KLHL3, KLK1, KNG1, KRT7, LBH, LDB2, LGALS1, LHFPL6, LRP2, LSAMP, LYZ, MAGI1, MAGI2, MAGI3, MAML2, MEIS2, MGP, MIOX, MME, MMP7, MNDA, MT1E, MT1F, MT1G, MT1X, MT2A, MYH11, MYL9, MYRIP, NAT8, NEBL, NEDD9, NFE2L2, NFKBIA, NFKBIZ, NID2, NOSTRIN, NPAS3, NPHS1, NPHS2, NPNT, NR4A2, NRG3, NRXN3, NTNG1, NTRK2, NTRK3, NXPH2, OSBPL10, PABPC1, PACRG, PAH, PCDH15, PCDH7, PCDH9, PCOLCE2, PDE1A, PDE1C, PDE3A, PDE4D, PDZD2, PDZRN4, PECAM1, PHACTR1, PIGR, PIK3C2G, PLA2R1, PLAT, PLCB1, PLCE1, PLCG2, PLPP1, PODXL, PPM1E, PRKG1, PRODH2, PTGDS, PTPRB, PTPRC, PTPRO, PTPRQ, RAB11FIP3, RAD51B, RAPGEF4, RBFOX1, RCAN2, RERG, RGS1, RGS2, RGS5, RGS6, RHCG, RHEX, RNASE1, RNF152, RNF212B, RNPC3, RP1, S100A4, S100A9, SCN2A, SCNN1G, SEMA5A, SFRP1, SH3RF3, SHOC1, SIM2, SLC12A1, SLC12A3, SLC13A1, SLC13A3, SLC16A9, SLC17A1, SLC22A6, SLC26A4, SLC26A7, SLC2A9, SLC35F3, SLC4A1, SLC4A4, SLC4A7, SLC4A9, SLC5A12, SLC6A13, SLC8A1, SLCO2A1, SLIT2, SLIT3, SNED1, SNTB1, SNTG1, SOD2, SORCS1, SOX4, SOX5, SPARCL1, SPOCK1, SRGN, ST6GALNAC3, STC1, SYNE1, TAGLN, TCF4, TEK, TENM3, TIMP3, TMEM101, TMEM163, TMEM213, TMEM52B, TMSB10, TMSB4X, TMTC1, TNFSF10, TOX, TOX3, TPM1, TPM2, TRPM6, TRPM7, TSC22D2, TSHZ2, TSPAN1, TSPAN5, TYROBP, UMOD, UNC5C, VCAM1, VIM, WDR72, WNK1, ZEB1, ZFHX3, ZFPM2, ZNF385D
